Source: Rummagene, which extracts columns of genes from supplementary tables. Genes are given as human symbols even where the study used another organism, and not in the table's order.

Genes (18): BBS9, C12orf57, C2, C3, C4A, C5, C6, C7, C9, CD82, CKLF, NUCLEOLIN, PLAC8, POLR3F, POLR3G, POLR3H, SUPT20H, TBL1XR1
Column: eajm-57-4-251062.nxml-Table_1-Case

Paper: PMC12771010
